Paper: PMC6582772
Source: Rummagene, which extracts columns of genes from supplementary tables. Genes are given as human symbols even where the study used another organism, and not in the table's order.

Column: fonc-09-00508.nxml--Gene_symbol
Caption: pair of divergent primers for the circRNA that span the back-splice site (Figure 1A, **Table 2**)  The 10 circRNAs with the highest expression in lung tissue based on RNA sequencing dataHIPK3ZNF609CDR1SMARCA5UBXN7N4BP2L2ESYT2FBXW7LIFRSLC8A1
Genes (9): ESYT2 SMARCA5 ZNF609 UBXN7 FBXW7 LIFR N4BP2L2 HIPK3 SLC8A1
